Source: Rummagene, which extracts columns of genes from supplementary tables. Genes are given as human symbols even where the study used another organism, and not in the table's order.

Genes (8): CADM2 COL4A6 KITLG MCTP1 NPFFR2 PRR32 SELENOF ZNF516
Column: fgene-12-642552.nxml--Nearest_gene_distance

Paper: PMC8173124
